Paper: PMC12024285
Gene lists read by software from the paper's tables and supplementary files (Rummagene). Names were converted to human gene symbols, whatever the organism studied; row order is not kept.

Column: antioxidants-14-00456.nxml-Table_1-Gene
Genes (11): NQO1 GPX4 GCLM BAX SOD2 ATF4 CAT GAPDH SOD1 DDIT3 HSPA5
